Gene lists read by software from the paper's tables and supplementary files (Rummagene). Names were converted to human gene symbols, whatever the organism studied; row order is not kept.

Genes (1613): SPOCK1, ADAMTS5, TSLP, TOMM40, SH3RF2, TIPE1, DHTKD1, CAMK2N2, PIERCE2, GNGT1, UACA, STAC2, DDB2, TESMIN, NT5C2, LETM2, KLHL27, CNTN1, PRUNE2, GDAP1, DENND5B, PTGS2, TPM2, EIF4G2, ANKRD34A, PTPN6, FLRT1, FAAH2, ST6GALNAC3, EBF4, CD164, NKAIN1, HID1, CFAP77, GTPBP2, GRAMD1A, ICA1, MYH3, FILIP1, GPI, BRMS1, PIGZ, SLC43A2, SULT2A1, GSDMB, ABHD5, EPS8L1, LRRC4, STAG3, EBF2, ENTPD7, CPEB1, DHRS2, HSD17B14, ALDH1L1, SERPINB1, GMPR, TTLL12, HRAS, FGF13, CCDC28B, GPATCH2L, TSSK6, NCAN, ITGB1BP2, GARNL3, RXRA, ISYNA1, BUB1B, TNFRSF13C, RGS9BP, NOC4L, PRR29, TTLL11, IDH2, KNTC1, IRF8, C4A, CASP8AP2, PCCA, LHX1, MST1, PHF1, ATF5, H3-3B, NELL2, TM4SF19, PITPNM1, UBP1, KNDC1, CDCA7, DDN, SPMIP5, SLC39A6, ARAP3, ZNF862, SLIT2, CALHM5, SLC25A1, PIGW, FAM229A, TULP2, ZNF582, PLSCR4, PRSS16, PGR, ATM, GIPC3, BLTP1, NME4, NGFR, SPSB1, LYNX1, ADAMTS4, PCDHB5, MFSD11, SLC2A4RG, GPR146, FBXL3, PARP9, TMEM178B, ACTL6B, HLA-F, VSIG10, NBPF12, BORCS7, UNC5B, AHI1, ACVR1C, TIMM10, DDX60, COL7A1, PTGER2, DISC1, INA, JOSD2, NDRG4, ZDHHC16, RGS14, NETO2, FSD1, MLLT11, MPHOSPH9, PTHLH, NBPF15, BCO2, LMBR1L, MKI67, TMEM86A, FLT3LG, SLC16A5, ARHGEF17, PAX2, CNIH2, SPATA18, LCP1, GRIN2D, DLG3, SACK1D, PRRG2, PPP1R16B, CTIF, KIF12, TMEM54, MAP7, TSSK3, ELK1, ARF3, SFI1, SLC38A10, CEBPD, AS3MT, N4BP2L1, TAF13, RASA2, UNC5C, ZBTB47, ARB2A, OSBPL7, PHF7, PLCB1, SLC37A2, ATP6V1C1, MR1, PRPH, SLC49A3, ZNF71, RRP12, IFI44L, ANXA9, COL5A1, GUCY1B1, ARL5C, CTC1, PKDREJ, TMEM59L, TSEN34, CREBL2, ZNF17, RBM47, SRSF1, CP, SLC27A4, BGN, SCN9A, BCAS4, ENO2, SATL1, OPRL1, CHMP2A, MANEAL, LYSMD2, TIAM1, GSTO2, KCNV1, PABPN1L, RFK, GCH1, SDCBP, SEC11C, CLSTN3, B3GAT1, KIF17, GET3, APOBEC3C, TTC23L, NOS3, FHAD1, PIK3CD, TFCP2L1, NR5A2, LRRC8E, ADCY6, UBIAD1, CARMIL2, RAB5B, PPARGC1A, PTP4A3, ZNF117, TPRG1L, STS, SEMA6C, SLC25A13, DYNC1I1, ZNF774, CCDC146, HLA-DPA1, FBLL1, H2BC13, PDCD7, MICAL2, CCBE1, ARHGEF28, MYORG, USH1C, CFAP184, SCG3, SNX2, PDE4D, GOLGA6L9, SLC8A2, DLG4, MT1X, C14orf93, COL9A3, FCHSD1, SNRNP48, SNTB1, NCBP3, FAM13B, LPGAT1, CNRIP1, NFASC, HOXC4, TNFRSF25, HBA1, TCF7L1, KRABD1, DOCK3, RNF39, CDHR2, SMOC1, AP4S1, TP53INP2, CDKN1C, RUNDC3A, AMDHD1, JADE2, RGS2, FRMPD1, SLC16A8, ALDOC, PRAF2, EMSY, MAPK8IP1, HMGN2, IFIH1, E2F2, GPC1, PLTP, LAMA4, FAM133A, FAM184B, TAB3, ALDH4A1, PIK3R3, RGS7, CDA, TUBB2B, ATP6V1G2, PALM3, SLC9A5, JPH3, GSDME, DRC10, SLC29A4, HSD11B2, GAL3ST4, ERO1B, UCN, TICAM1, F12, CDK2AP1, STON2, H4C3, MAP3K8, ZNF385B, DENND6B, PGGT1B, TRPA1, NREP, GOLGB1, CCSAP, ING3, GOLGA4, MEOX1, ARHGAP23, LTBP3, ANP32B, PKNOX1, SYTL3, ZNF438, PLPP4, MAP4K2, NYAP1, GSTM2, BTN3A2, SRSF2, CDK11A, AFMID, ERN1, TTC31, HGH1, IFI35, ABHD2, SERPINI1, GALE, HUNK, SPR, CMPK1, IL9R, USPL1, HBA2, CMAS, CHRNB1, ABTB1, VSTM4, ASGR1, PXDN, MGAT5B, F3, FAM220A, POLE4, SLITRK3, SRRM3, NT5C1A, PLEKHG2, CLCNKB, SIX5, FAM131B, WHRN, REEP2, IKZF2, CSTPP1, ADSS1, H2BC11, METTL2B, GCLM, CDC42BPG, COXFA4L3, PLEKHA6, ZBED3, ITGA8, COX20, KLB, STAT2, SLC5A5, CREB5, TOX2, WASF3, H3C2, PDE5A, TSLIG2, SYP, GXYLT2, AFAP1L1, PRKG2, ATP8B3, YWHAZ, GFRA1, NACC2, TUBGCP6, SLC2A10, NTRK2, TMEM121B, MPZL1, FCRLB, ADAMTS8, PHF21A, PLEKHA4, GATA5, MTMR2, CBFB, FHDC1, DCDC2B, IGIP, GALNT5, CGGBP1, ABHD12, EDIL3, CRY2, IGSF1, MSRA, XK, TTLL7, CFAP221, FUBP1, FLOT1, LRRC7, OSBPL5, GAPDH, MRPL1, LMAN1, RASIP1, DCHS2, NINL, HLA-DPB1, ACP3, SLC25A18, DGKH, PCSK4, MTCL3, IER3, CALCRL, AARD, CAV1, DOK3, TMPRSS9, CYGB, CCDC40, DOP1B, SRF, BRME1, DUSP15, EFEMP1, GALNT13, RPRM, ST20-MTHFS, TRAF1, CUEDC2, FAIM, CBL, RHOF, CEPT1, ZNF92, CD46, RIPPLY3, SSH3, HOXA9, MAOA, RUNX1T1, FGF9, SEMA3B, PAK3, GGT1, LRRTM4, VAMP4, ALDH1A2, REEP6, GALT, ATP6V0C, SFPQ, SEC61A1, NR4A1, PDZD4, DEMA1, KCNB1, HIGD1B, FGFR2, JAKMIP3, TECTA, ADGRL3, RAB13, PLPP7, CDKN2B, WDR11, PER3, ARHGAP30, PFKFB4, MIB1, ERV3-1, ATAD3C, HMGN4, SMIM1, SYTL2, SPNS1, IDUA, FCHO1, PALM2AKAP2, TBC1D5, TDRD6, GBE1, ZIC2, MUC1, VWA5B2, VSTM2L, BICDL1, MACROH2A2, BICD2, RBFOX2, PURG, C1orf53, HSPH1, TMIE, SYNGAP1, AQP3, SRM, RFC1, NFIC, TPRN, TGFBRAP1, VAV1, RGL2, C20orf204, SLC2A3, CDH3, TMEM64, SMARCA1, ACSF2, DYSF, ANKRD36C, BEX1, WDR81, NUMBL, SPINK5, TMEM92, ZNF837, CCDC102B, CCDC68, NOTCH2, HVCN1, GPSM1, SLFN5, RAB31, CDS2, DORIP1, TNNT1, FBXL13, RASD2, SELENOO, ATP2B4, FBLN2, NOL3, CACNB3, PPP1R3G, KCNC1, SGK3, COL4A2, CRHR1, RSAD1, TMOD2, EVI5L, EIF4A2, PYROXD2, CCDC191, EGFL8, TRPT1, LDHD, CELSR3, ARL8B, TRIM34, ENPP2, THSD1, ABTB2, HLA-DRB5, ADAMTSL5, SIPA1, ATP11C, RBP1, AMIGO1, NUDT4, COL4A5, INAVA, MAP7D2, H4C8, TTLL1, ATP6V0B, DLX3, AFF1, TMEM198, CCND1, SYCP2, ESRRG, FAM228B, PRSS53, NTNG2, GPSM3, FAM43B, CCNJL, SH2D5, PREPL, TSPYL2, DNAJB9, SLC8A1, PDZRN3, CRMP1, EGR1, SEMA6D, AGPAT4, ZNF765, TMEM170B, GTF2IRD1, PRKCG, NAGA, SLC35B2, CATSPERG, PPM1K, MAPK8IP3, H2BC17, RFTN2, H2BC5, GALNT14, PIK3R5, CMTM1, BCL11B, MTHFD1L, CARD6, DPYSL2, NUP210, STUM, WIPI1, RAB11FIP4, TSLIG3C, ARHGAP31, WDR83OS, TIFA, SCN4B, QPRT, SLC25A16, CCDC170, NOTCH3, PPP2R5B, LRRC73, C20orf96, AMOT, KCNIP3, CGN, ERICH2, EML6, LIMS2, RAB27B, LRP1, CNPY4, NECAP1, FRS3, RAB11FIP1, IGSF10, PLD2, PLCB2, ASF1A, MGARP, WDR59, DIO3, KCNQ2, MCF2L, NUDT4B, FREM2, SOX2, OPTN, IQUB, BCAT1, LRRC23, HPCAL4, SULT1A1, NECTIN1, CNTRL, ZBTB7B, XKR7, ABCB6, TBXA2R, ZNF502, ANKRD36, SCN4A, EDA, COL23A1, CHRNB2, PDZD2, ELOVL7, BCL3, GEM, BBX, CORO1A, KCNT2, PLPPR4, RHBDF2, MIGA2, CACNA1G, DNAJB4, SH3YL1, CA7, PGBD5, GPRIN1, DDAH1, LZTR1, CFI, BRSK1, DNAJC22, POMK, TLCD2, ATP12A, NPHP1, SP6, OPHN1, EXOSC6, CEP152, DLG2, TDRD12, ANG, SHANK1, MMP2, CABP1, GADD45B, GPAT2, KCNJ2, RNF213, B4GALNT4, DCAF4L1, STMN3, RRP9, THBS3, IFI6, SGSM3, SEMA3G, STYXL1, SAMHD1, PIANP, FAM81A, PMM1, TERT, SYBU, PPFIBP2, NEK10, SEMA4G, RGS9, SLC2A12, PARP16, TCN2, CHRNB4, PMEPA1, CLEC2D, LRRC9, BATF2, DNAJC28, FAM13C, MIDN, DTWD2, HLA-DRB1, SLCO1A2, CD1D, SYT13, KRABD2, PER2, PPEF1, IL17RC, NLGN3, GRIN1, L1CAM, LRP3, SPINT1, SLC12A4, HOMER1, C2orf92, EHBP1L1, DACT3, IGFBP6, DDX39A, CD109, BEX5, PRDM6, TMEM191C, ZIC1, COL6A1, PNMA1, AFF3, NAB2, EYS, PARVA, ECM1, PCYOX1L, CENPE, OFD1, SERF1B, EPOR, GLT8D2, SYNE1, SLC27A1, FAM131A, FBXO2, ZNF133, FAM216A, CALD1, HLA-DMB, PCDH20, ATP1A3, SH3GL2, WTIP, LDAF1, PANX2, MAPK1, SOX18, RASSF9, TRAF3IP2, ARSB, COL14A1, WASF2, GAMT, FUS, ABCA7, FEM1A, MSN, TES, PIM3, HMBOX1, ALG2, CBLN1, COL24A1, CA8, RBM38, IRF9, SGMS2, SHFL, NBEAL2, TNK2, KLF15, SMIM13, ALDH1A3, LMOD1, ULK2, SPSB2, ZNF846, GOLGA8S, DCAF5, PRTG, NOG, SLC25A38, SFXN3, GRK5, IFI27, PADI2, RASSF2, HMGCLL1, TRPM6, FXYD6-FXYD2, HOOK2, RARG, ABCC8, DNAI3, CTF1, MTCL1, PAX5, RBM11, EVA1A, UNC5A, FBF1, MACROD1, H3C10, TFAP2A, TRIM47, FAM114A1, TNIK, TFEB, TMEM35A, LZTS3, SEC14L2, OSTM1, CTNS, TATDN2, PPP2R3B, ATOSB, CRELD1, PDX1, STAT6, DICER1, MTMR14, PROS1, HOGA1, ACACB, HCN2, H2BC12L, F11R, ARHGEF40, PRKN, TCIRG1, PMS1, FLRT3, PIP5K1A, AKR7L, QPCT, HLF, ID1, FBN2, ITGA1, TMEM221, ERICH5, RGL4, CDK10, KCNIP4, H3C12, DEPDC1, LTK, RABGAP1L, SMIM3, UBE2L6, MARVELD3, MAGED2, PHOSPHO1, BMPR2, ADRM1, PBX4, MYRF, KCTD18, NKX2-2, CLTRN, SLC27A6, IL17RD, MAP4K1, H2BC21, ANKRD27, MTCL2, ADAMTS10, GOLGA7B, FLT1, CA14, PCYT1B, FGF11, PRODH, SERINC1, PALM, PRR13, HLA-DMA, H2AC12, DBI, ATL1, MAPK8IP2, HMG20A, CDK20, ARL5A, PPM1M, YIPF7, SFXN1, HEMK2, CSPG4, SYNE3, CACNB4, CCDC24, BCORL1, TMC3, AQP4, CTDSPL, ATG9B, ZDHHC1, CHRM3, ADAMTS13, VPS33A, PLEKHA2, WDR27, CDC42SE2, C3orf18, TAF2, LMTK1, FRRS1L, HNRNPA0, DNAI4, ITM2A, CAMK1D, CDK5R2, RETREG2, FAM120B, NUAK2, VPS13C, DNHD1, TPPP3, SLC30A4, IFITM2, SLC67A1, PTGES3L, ZNF649, CCND2, SLC35E3, ZNF157, ZMYND10, PLAT, JCAD, NKX2-1, PARD6A, DCP1A, CACNA1B, ADGRG6, NRXN3, FBXO27, YPEL5, MEAK7, CARNMT1, FRMPD3, ORAI3, SLC44A2, PKD2L2, LRRIQ1, VANGL2, TDRP, CUL9, LY6G5C, IL10RA, MAF, FAM161A, FBXL16, ORC5, YWHAB, RTBDN, RRM2, RUNX2, CGNL1, ACKR4, KCNN1, ZFP36, SOX4, NOD2, SLC26A2, CDKN1A, PLCD1, MDM4, ZNF114, PDE9A, RAB15, TXNRD1, FAT4, RDM1, TWF1, MAMSTR, AGAP6, EPCAM, AGAP5, CDC23, PEX1, STXBP5L, TRO, CASD1, PPP1R8, LYRM7, RIPOR2, CCDC88B, FNDC5, SLX1A, DNAH7, TCAF2, EYA1, MBOAT1, NRL, XXYLT1, TOMM34, REPS2, COMP, BRI3BP, AHNAK2, PRR14L, VGF, UTF1, PARVB, SLC25A44, ITPRIPL1, PRSS35, TUBB4A, APOBEC3D, SYT16, SLC7A5, TRMT11, PRX, NPHP3, SPRYD3, INCA1, CCDC80, NIBAN1, C1QTNF1, KLHL42, RILPL1, ALX4, CARF, CDKL2, UTRN, ATP6V0D1, NRM, POU6F1, THBS4, PALMD, STARD8, AP1S3, SWT1, RASA4, GNS, ALPK1, ASPHD1, BASP1, ISG15, DFFA, TTC13, ATMIN, EN2, SERTAD2, COQ10A, GPALPP1, CLN6, TBC1D8B, SLC35D3, TMEM120B, CHRNA10, ARHGAP8, ADAMTS7, DNASE1L1, CUX2, TMEM52, KCNN3, WDR88, IFT140, AVEN, RAET1G, DYNC2LI1, RASL11A, BAHD1, WDR90, YY2, MAFG, MICALL2, SLC1A1, ADAM21, SLC6A16, RAB29, SV2A, KDM3A, DNAJA4, SEC62, KIF21B, OBSCN, YRDC, CDK3, SHOX2, DRC12, TMEM201, CERK, TTPA, MAML2, CD34, PIDD1, RWDD2B, H3-5, INSYN2A, IFI27L2, SLC38A7, CPLANE1, RPS17, RXRG, KCNMB3, LENG8, GPR85, SLC26A6, RNF130, SLC25A42, DNASE1L2, SGPL1, MMP24, CUL7, CDIN1, ZNF396, SLC20A2, TMEM182, TRIM5, SENP7, TEP1, IGFBP4, EPHA6, CRLF3, PPT2, ABCC6, KIAA0040, PKD1L3, TOX, CLIP2, MYO6, COL9A2, FBXO8, CDH10, CRAT, DEF6, USP35, MYO5C, C8orf44-SGK3, CEP15, ZMYM2, NRG4, NKX2-3, ZNF441, GSTM1, SUGCT, GLUL, KCNB2, TEX261, PACSIN1, BSN, ADGRE2, CEP290, ECE2, SBK1, GYG2, SGSM2, DOK7, PAPLN, RAB2B, DISP2, DYNLL2, LHX9, FBXL14, CDK18, IGFBP5, CCDC150, PROX1, PLEKHG5, SYT15, NPIPA7, ZNF681, CATSPERE, P3H2, HPSE, HCAR1, DLX4, MAPK11, IRAK1, ATG14, ALS2, TBC1D2, NPIPA8, TMEM67, TMEM44, MLLT3, HTR2C, ZDBF2, RPS6KA4, SLC47A1, PLPPR3, CCDC62, EPSTI1, RORB, EDA2R, HDAC10, VAMP1, SYNE2, ERAP2, SP110, ADGRB2, PSD, STARD9, SLC7A7, MTMR7, ACTN2, SAPCD2, CHPF, RNASE4, AP3B2, HNRNPM, ISOC2, ZDHHC4, ZBBX, SYT7, TGFA, APOBEC3B, LMNTD2, CCDC57, PRKCI, ZFX, NAPSA, SLC38A3, PIK3R2, AASS, DMBX1, ZNF470, PPM1E, NMU, BMP8B, NLRP1, LRSAM1, TXLNB, RRAGC, ST6GALNAC2, EPDR1, HYLS1, RND2, RAG1, COL4A4, FGD3, PSKH1, VMA12, CARMIL3, ADAMTS9, PRKAR2B, SLC9A9, CAST, GNG2, BTN2A2, MATN1, CALML4, PDE12, RGS3, KCNAB3, EZH1, MME, GMIP, LINGO3, LIMA1, KIAA0408, VEGFB, ZCCHC12, CRACD, METAP2, CHGB, SLC4A9, VGLL3, DGKA, ST3GAL3, H3C4, H2AC11, KIAA1217, TVP23B, LATS2, IKBKB, PLIN1, SLC38A12, NALF2, ERBB4, LRRC32, RNF44, SLC30A3, FAABTP, IQANK1, PPP6R1, RBL1, OCEL1, UTS2, PTPRN2, EMC10, TMTC1, HOXD11, MTHFS, EFNA1, TRIM46, ASMTL, CREG2, CPNE2, GRB10, KPNA4, CCDC125, CFAP43, R3HDM2, LRRK1, RNF214, CYB5R4, PTPRE, TLN2, ZNF467, DPP9, DKK3, BTBD6, VDR, DZANK1, SDSL, SARM1, PKNOX2, SMPD3, AJUBA, SPSB4, HECTD2, ZNF583, FAAH, UVRAG, CPAP, SPATA6, PPP1R14C, GSN, ARMCX4, TMX3, DENND1C, OLFML2B, QRICH2, HACD1, CYP26B1, ZNF268, CSAD, ERBB3, ZDHHC8, SLC7A10, RGMA, RIPK4, CSDC2, SPEG, SLC22A17, SESN2, ANKRD34B, JDP2, PDCD4, TSKS, CCDC160, KATNB1, MSRB3, CYP1B1, CPLX1, PHYH, ZNF331, GNE, DOCK4, CTXN1, SIRT4, RFLNA, CDK5R1, EML3, IPO4, DHRS12, ADAMTS17, FRMD4B, SCIMP, POP1, CSF2RA, SERPINE3, C1QTNF6, DAZAP2, MUC3A, TLCD3B, DZIP1, ANKDD1A, HPCA, TRMO, ATP2A3, PLA2G4B, C1RL, TMEM163, DNAH6, MT-ND1, ZNF678, SCN8A, GCA, HAND2, MT-ND2, SULT1A3, SLC44A3, NICN1, SHTN1, CCDC180, CCDC136, RGCC, C16orf86, HOXA10, TRPC1, APOE, SYNGR3, CYP27A1, IQCH, ARHGEF37, C1R, RUNDC3B, SLITRK1, PRUNE1, RCN1, NEMP2, CACNB2, ZDHHC14, KLC4, STEEP1, ZBTB3, ZFP37, PKD2, PLEKHB1, APH1B, PLEKHG4, HMCN1, ETV4, ACADVL, EPHA3, MAOB, GABARAPL1, LPAR2, ACSS3, STXBP1, ARL15, CEP19, CPEB3, CRYM, AR, SYT17, LAMA2, PAOX, NSL1, HLA-DQB1, COL6A2, PLCXD1, ZGRF1, ACAD11, ID3, SLC39A3, DHX9, AFAP1L2, TARBP1, HELZ2, HAS2, MAPK10, ATP6V0E1, PRKAR1B, COL11A2, RASL10A, HSPA8, SFRP1, UPK1B, FYCO1, HSPA2, SMIM14, ICMT, FXYD6, TMEM38A, PAK6, TMEM102, RASGRP3, PTPN14, SARDH, SERPING1, THOC2, LTBP4, SH2D3A, PTPRD, ZDHHC18, TNFRSF19, LOXL3, TLR6, RBM20, ITPR1, STYK1, SCAMP1, ZNF804A, SLC17A7, DNAI7, PCBD2, SYT6, RAB10, PDZD7, SLC3A2, CTSA, ALOX12, RAB39A, CYP4F22, USP21, PATJ, CHKB, MNMIP1, PTPRB, H2BC12, TCF7, TMPPE, CYP2J2, PGM5, TMEM145, CNFN, PHETA1, SYTL4, OSGIN1, LHPP, FAXDC2, FRK, HNF4G, CACNG8, GNAT2, MAP3K21, ZNF10, C8orf33, SWSAP1, ARHGEF25, LMTK3, SPRING1, IL11RA, BCAR3, MCCC1, MIGA1, NYNRIN, CETN3, ZNF536, RRAS, AKTIP, TLR5, KHDC4, ATXN7L3B
Column: 41467_2020_19575_MOESM4_ESM.xlsx-Data_S1d-Unnamed_1
Caption: Supplementary Data 1

Paper: PMC7673140 (part 3 of 3)
